Paper: PMC8967360
Gene lists read by software from the paper's tables and supplementary files (Rummagene). Names were converted to human gene symbols, whatever the organism studied; row order is not kept.

Column: Data_Sheet_1.docx-1-Gene_Name
Caption: the following diets after acclimation for 1 week: (1) LFD (TP2330055BC), (2) HFD (TP2330055B, **Supplementary Table 1**)  Click here for additional data file
Genes (20): ABCA1, ABCG5, ACACA, ACACB, ACAT2, ACOX1, CD36, CYP7A1, DGAT1, DGAT2, FABP1, FABP2, FAS, LDLR, LPL, MGAT2, PNPLA2, SCARB1, SCD, SLC27A4
